Paper: PMC10950345
Gene lists read by software from the paper's tables and supplementary files (Rummagene). Names were converted to human gene symbols, whatever the organism studied; row order is not kept.

Column: bb-2023-9636.nxml-Table_2-Symbol; bb-2023-9636.nxml-Table_3-Symbol
Genes (15): FOXO1 SMARCA5 TIMM50 NAMPT TUBA4A ATG4D FOXO3 GABARAPL1 PPARGC1A GADD45A LDHA RARB GADD45G NDUFA2 ACADL
